Gene lists read by software from the paper's tables and supplementary files (Rummagene). Names were converted to human gene symbols, whatever the organism studied; row order is not kept.

Genes (1716): ABAT, ABCA3, ABCB1, ABCC1, ABCC9, ABCD2, ABCG1, ABI3BP, ABLIM3, ABTB2, ABTB3, ACADL, ACAN, ACCS, ACHE, ACOXL, ACSM3, ACTA2, ACTC1, ACTMAP, ACTN2, ACVRL1, ACYP2, ADAM19, ADAMTS12, ADAMTS14, ADAMTS17, ADAMTS18, ADAMTS20, ADAMTS5, ADAMTS7, ADAMTS8, ADAMTSL3, ADAMTSL5, ADARB2, ADCY2, ADCY5, ADCY7, ADCY9, ADCYAP1R1, ADGRA1, ADGRB2, ADGRD1, ADGRG1, ADGRG2, ADGRG6, ADGRL3, ADGRV1, ADM, ADORA1, ADORA2A, ADRA1A, ADRA1B, ADRA1D, ADRA2A, AFAP1L2, AFF3, AGAP2, AGBL4, AGMAT, AGPAT4, AGTR1, AK5, AKAP12, ALDH1A2, ALDH1L1, ALDH1L2, ALG1, ALK, ALKBH6, ALOX5, ALPL, ALX4, AMOT, ANKAR, ANKRD34B, ANKS3, ANO1, ANO4, ANOS1, APBA2, ARAP2, ARC, ARFGEF3, ARHGAP17, ARHGAP20, ARHGAP24, ARHGAP25, ARHGAP26, ARHGAP42, ARHGAP45, ARHGEF16, ARID3C, ARID5B, ARL6IP1, ARMH4, ARPP21, ASCL1, ASIC2, ASTN1, ATF3, ATF7IP2, ATOH8, ATOSA, ATP12A, ATP1A3, ATP2B2, ATP6V0C, ATP6V1C2, ATP8A2, ATP8B1, AVEN, AXIN1, B3GALT5, B3GAT1, B3GAT2, B9D2, BAALC, BACH2, BAIAP3, BATF3, BCAN, BCHE, BCL11B, BDKRB2, BDNF, BEAN1, BEGAIN, BEND5, BEND6, BEST1, BEX5, BFAR, BHLHE22, BICC1, BICDL1, BICDL2, BIK, BIN1, BMERB1, BMI1, BMP3, BMP5, BMP6, BMP8A, BNC1, BOC, BRINP1, BRINP2, BTC, C11orf96, C14orf132, C1QL2, C1QTNF1, C1QTNF2, C1QTNF8, C1orf167, C2CD4A, C3orf52, C6orf118, C6orf141, C8orf34, CA12, CA2, CABP7, CACNA1A, CACNA1C, CACNA1D, CACNA1E, CACNA1G, CACNA1H, CACNA2D2, CACNA2D3, CACNB2, CACNG4, CACNG5, CACNG7, CACNG8, CADM1, CADM2, CADM3, CADM4, CALB1, CALB2, CALCB, CALCR, CALHM5, CAMK1D, CAMK1G, CAMK2A, CAMK4, CAPN13, CAPN15, CASKIN1, CASP4, CASZ1, CATSPERG, CBFA2T3, CBLN1, CBLN2, CBX7, CCBE1, CCDC102A, CCDC116, CCDC149, CCDC184, CCDC50, CCDC60, CCDC78, CCDC81, CCDC85A, CCDC88B, CCDC9, CCDC97, CCKBR, CCL2, CCM2L, CCN3, CCN4, CCNA1, CCND1, CCND2, CCNJL, CCP110, CD1D, CD2BP2, CD34, CD40, CD44, CDA, CDC42BPG, CDH1, CDH11, CDH12, CDH13, CDH15, CDH22, CDH23, CDH3, CDH4, CDH6, CDHR1, CDIP1, CDIPT, CDKN1A, CDR2, CDYL2, CELF4, CELF5, CEMIP, CEMIP2, CEP152, CEP20, CERKL, CES3, CFAP299, CFAP58, CFAP65, CFAP99, CH25H, CHAT, CHD5, CHGA, CHGB, CHL1, CHM, CHP1, CHP2, CHRDL1, CHRDL2, CHRM3, CHRNA3, CHRNA4, CHRNA7, CHST1, CHST15, CHST4, CHST5, CHST8, CHST9, CHTF18, CIAO3, CITED1, CKLF, CLCN1, CLCN7, CLDN1, CLDN6, CLEC16A, CLIC5, CLMP, CLN3, CLSTN2, CLU, CLVS2, CMIP, CMPK2, CMTM1, CNIH3, CNR1, CNTFR, CNTN5, CNTNAP2, COG7, COL12A1, COL13A1, COL16A1, COL21A1, COL22A1, COL4A3, COL4A4, COL8A1, COMMD3, COQ7, CORO1A, CORO2B, CORO7, COTL1, COX6B2, COXFA4L3, CPED1, CPLX2, CPM, CPNE2, CPNE4, CPPED1, CPS1, CR2, CRAMP1, CREBBP, CREG2, CRHR1, CRHR2, CRISPLD2, CRLF1, CRMP1, CROCC, CRTAC1, CRYBG1, CRYBG3, CRYM, CSDC2, CSGALNACT1, CSMD2, CSMD3, CSRP1, CTNNA2, CTNND2, CTU1, CTXND1, CUX2, CX3CL1, CXCL14, CXCR4, CYP24A1, CYP2J2, CYP2S1, CYP4F22, CYP4X1, CYP7B1, CYRIA, CYTH2, DAB1, DACT3, DBX2, DCDC2, DCLK1, DCTN5, DCTPP1, DCUN1D3, DGAT2, DGKG, DGKI, DHRS2, DHRS3, DIRAS2, DISP3, DKK1, DKK2, DLL1, DLL4, DLX3, DMKN, DMXL2, DNAAF11, DNAAF3, DNAJA3, DNAJC1, DNAJC12, DNAJC5G, DNAJC6, DNER, DNM3, DOCK10, DOK5, DPP4, DPYD, DPYSL3, DPYSL4, DRAXIN, DRD2, DSC3, DSCAML1, DSE, DSP, DTNA, DTX4, DUSP10, DUSP6, DUSP8, E4F1, EARS2, EBF1, EBLN2, ECEL1, EDA2R, EDAR, EDIL3, EDN1, EDNRB, EEF1A1, EEF2K, EFEMP1, EFNA2, EFNA5, EGFLAM, EGLN3, EGR1, EGR2, EGR3, EGR4, EHD2, EHD4, EIF3C, EIF3CL, EIF3J, EIF3K, ELAVL2, ELAVL4, ELFN2, ELOB, ELOVL7, EMILIN2, EML2, EMP2, EMX1, EMX2, EN1, ENC1, ENDOD1, ENO2, ENO4, ENPP2, EOMES, EPAS1, EPB41L4A, EPDR1, EPHA3, EPHA8, EPHB1, EPHB2, EPHB3, ERBB4, ERCC1, ERCC4, ERG, ERI2, ESPN, ESR1, ESRP2, ESX1, ETS1, ETV4, ETV5, EVA1A, EVA1C, EXOSC5, EXPH5, EXT1, EYA1, EYA2, F11R, F2RL1, F2RL2, F5, FABP6, FAHD1, FAM111A, FAM111B, FAM131B, FAM131C, FAM163A, FAM174B, FAM229A, FAM24B, FAM43B, FAM78A, FAM78B, FANK1, FAS, FBN1, FBN3, FBRS, FBXL16, FBXL19, FBXO2, FBXO32, FERMT1, FEV, FEZ1, FEZF1, FGF10, FGF12, FGF13, FGF14, FGF3, FGF5, FGF9, FHAD1, FHDC1, FIBCD1, FILIP1L, FJX1, FLNA, FLRT2, FLRT3, FLT1, FLYWCH2, FMN1, FMNL1, FNDC1, FNDC5, FOLH1, FOS, FOSB, FOSL1, FOSL2, FOXA3, FOXB1, FOXC2, FOXF1, FOXI3, FREM3, FRMD5, FRY, FSCN1, FSIP1, FST, FSTL1, FTO, FUS, FUT9, FXYD3, FXYD5, FYN, FZD10, G0S2, GAB3, GABBR2, GABRA2, GABRA4, GABRB3, GABRD, GABRE, GAD2, GADD45B, GALNT14, GALNT16, GALNT18, GALNTL6, GARIN4, GARIN5A, GAS2, GASK1A, GCAT, GCGR, GDAP1L1, GDE1, GDPD5, GFER, GFRA2, GFY, GGA2, GGTA1, GH2, GIPC3, GIPR, GLDN, GLIS2, GLIS3, GLYR1, GNAO1, GNAT1, GNB5, GNG2, GOLGA6A, GOLGA6B, GOLGA6C, GOLGA7B, GOLGA8B, GOLGA8N, GOLIM4, GP6, GPAT3, GPBAR1, GPC5, GPM6B, GPR101, GPR12, GPR139, GPR149, GPR158, GPR176, GPR3, GPR37, GPR39, GPR45, GPR63, GPR88, GPRC5B, GRAMD2B, GREM2, GRIA2, GRIA4, GRIK1, GRIN2A, GRIN2B, GRIN2D, GRIN3A, GRIN3B, GRM4, GRM7, GRM8, GRP, GRWD1, GSG1L, GSPT1, GTF3C1, GUCY1A2, H2BC11, HAPSTR1, HAS2, HBE1, HCN1, HCN4, HCRTR1, HCRTR2, HDAC8, HDAC9, HECW1, HECW2, HERPUD1, HES2, HES5, HES7, HEYL, HFM1, HHIP, HIC1, HIRIP3, HIVEP3, HKDC1, HLA-DMB, HLA-DPB1, HLA-DQB1, HMOX1, HMOX2, HOGA1, HOXA1, HOXA13, HOXB4, HOXB5, HOXB6, HPCAL4, HPSE, HR, HRH1, HRK, HS3ST1, HS3ST2, HS3ST4, HS3ST5, HS3ST6, HSD11B2, HSPA5, HSPA6, HTR1B, HTR7, HVCN1, HYDIN, ICAM2, ICOSLG, IER5L, IFFO2, IFI16, IFIH1, IFT140, IFT38, IGF2, IGFBP3, IGFBP4, IGFBP7, IGLON5, IGSF11, IGSF21, IGSF9, IKZF1, IKZF3, IL11, IL13RA2, IL17RB, IL18R1, IL1RAP, IL4R, IL6R, IL7, ILDR2, INA, INAFM1, INHBB, INO80E, INSC, INSM1, INSYN2A, IQCK, IQSEC3, IRAK1BP1, IRF3, IRF6, IRF8, IRGQ, IRX4, ISL1, ISM1, ISM2, ITGA4, ITGA9, ITGB8, ITIH5, ITPR3, ITPRIP, ITPRIPL2, JAG1, JAKMIP2, JPT2, JUN, JUNB, KALRN, KANK4, KAT8, KATNIP, KAZN, KCNA1, KCNA2, KCNA3, KCNA4, KCNA6, KCNAB2, KCNB2, KCNC3, KCND3, KCNF1, KCNH1, KCNH3, KCNH5, KCNH7, KCNH8, KCNIP4, KCNJ10, KCNJ3, KCNJ4, KCNK10, KCNK12, KCNK13, KCNK15, KCNK2, KCNK3, KCNK9, KCNMA1, KCNMB2, KCNN1, KCNN2, KCNN3, KCNQ4, KCNQ5, KCNS3, KCTD12, KCTD5, KCTD8, KDM8, KHDRBS3, KIAA0040, KIAA0319, KIAA1549L, KIF12, KIF1A, KIF21B, KIF22, KIF26B, KIF5C, KIFC3, KIRREL3, KITLG, KLC3, KLF4, KLF6, KLHDC8A, KLHL29, KLK10, KLK4, KLK8, KNL1, KNOP1, KPTN, KRABD5, KREMEN2, KY, L1CAM, LAMA2, LAMA3, LAMP5, LARGE1, LAT, LBH, LCMT1, LDAF1, LDLRAD3, LDLRAD4, LEF1, LEMD1, LGALS9, LGI3, LGR5, LHX6, LIF, LIN7A, LINGO1, LIPG, LITAF, LMO1, LMO2, LMO3, LMO7, LMTK3, LOX, LOXL1, LPAR5, LPL, LRAT, LRATD1, LRATD2, LRFN2, LRFN5, LRP1B, LRRC15, LRRC2, LRRC26, LRRC4B, LRRC4C, LRRC7, LRRC71, LRRC8C, LRRN1, LRRTM1, LRRTM3, LSAMP, LSR, LTBP4, LUC7L, LUZP2, LYPD6B, LZTS1, MAB21L1, MACF1, MACROH2A2, MAFA, MAFF, MAL2, MAN1C1, MAP1B, MAP2, MAP3K5, MAP6, MAP7, MAPK8IP3, MARCHF11, MARF1, MARK4, MARVELD3, MAST4, MATK, MATN3, MCC, MCL1, MCOLN3, MCTP1, MDGA2, MECOM, MED29, MEGF10, MEGF11, MEGF6, MEIS1, MEIS2, MEIS3, METRN, METTL22, METTL9, MFSD2A, MFSD6, MGLL, MGRN1, MICAL1, MICAL2, MINDY3, MMP15, MMP17, MMP2, MOSMO, MOXD1, MPPED1, MRPL28, MRPL34, MRTFB, MSRB1, MSX2, MT1X, MTCL1, MTCL3, MTMR10, MTMR7, MTUS2, MUC20, MXRA5, MYADM, MYCN, MYEF2, MYO16, MYO3A, MYO5A, MYO5B, MYOD1, MYOM3, MYRF, MYRIP, NAA60, NAGPA, NAP1L2, NAP1L3, NAPA, NAT2, NAV2, NCAM1, NCAN, NDE1, NDP, NDRG4, NDST4, NDUFAB1, NEBL, NECAB1, NECAB2, NECTIN1, NEDD4L, NEFM, NEGR1, NELL1, NETO2, NEURL1, NEURL1B, NEUROD2, NEUROD4, NEXMIF, NFASC, NFATC2IP, NGF, NGFR, NHERF2, NHSL1, NIBAN1, NIPAL4, NKAIN1, NKAIN2, NKAIN3, NKD1, NKX1-2, NLRC5, NMNAT2, NMNAT3, NMUR1, NMUR2, NNMT, NOD2, NOL4, NOMO1, NOMO3, NOP53, NOS1, NOS1AP, NOSTRIN, NOTUM, NPAS1, NPFFR2, NPHS1, NPIPA1, NPIPA2, NPIPA3, NPIPA7, NPIPA9, NPIPB13, NPIPB15, NPIPB2, NPIPB5, NPIPB6, NPIPB8, NPIPB9, NPL, NPNT, NPPC, NPR3, NPRL3, NPTX2, NPTXR, NPY1R, NPY2R, NPY5R, NR0B1, NR1H2, NR2F1, NR5A1, NR5A2, NRG1, NRG2, NRP1, NRXN1, NRXN2, NT5E, NTAN1, NTF3, NTF4, NTHL1, NTM, NTNG1, NTRK1, NUBP1, NWD2, NXPH1, OLFM3, OLFML1, OLFML2B, OPRD1, OR2I1, OR2L13, ORAI3, OSBPL10, OSGIN1, OSTN, OTOS, OVOL2, OXGR1, P2RY1, P2RY2, P3H2, PACRG, PADI1, PADI2, PADI3, PAK5, PALS1, PAM16, PAMR1, PAPSS2, PAQR5, PAQR7, PARM1, PARN, PAX2, PAX7, PCBD2, PCDH1, PCDH10, PCDH17, PCDH19, PCDH8, PCDH9, PCOLCE2, PCP4, PCSK2, PCYT1B, PDE10A, PDE1C, PDE2A, PDE7B, PDGFA, PDGFB, PDGFD, PDIA2, PDIA3, PDLIM1, PDPK1, PDPR, PDXDC1, PDZD4, PDZRN3, PDZRN4, PEAR1, PEBP4, PEPD, PERP, PFKFB3, PFKP, PGAP6, PGCKA1, PGR, PHACTR3, PHKG2, PHLDA2, PHLDB2, PHLDB3, PHYHIPL, PIANP, PIGBOS1, PIGQ, PIK3CD, PIK3R5, PIP5K1C, PITX3, PIWIL1, PKD1, PKIB, PKMYT1, PLAU, PLAUR, PLCB1, PLCE1, PLCG2, PLCH2, PLCL1, PLCXD2, PLCXD3, PLD5, PLEKHA4, PLEKHD1, PLEKHG1, PLEKHG2, PLEKHG4, PLK2, PLK5, PLLP, PLPP4, PLPPR3, PLPPR4, PLPPR5, PLXDC2, PLXNA2, PLXNA4, PLXNC1, PMAIP1, PMEPA1, PMM2, PNCK, POF1B, POLR3E, POLR3K, POMC, POU2AF3, POU2F2, POU2F3, POU3F3, POU4F2, PPEF2, PPFIA2, PPFIA3, PPL, PPP1R12C, PPP1R14C, PPP1R15A, PPP1R37, PPP2R2B, PPP4C, PRDM1, PRDM8, PREX1, PREX2, PRIMA1, PRKCB, PRKCG, PRKCH, PRKCQ, PRKG1, PRKG2, PRLR, PRMT1, PRMT8, PROK2, PROKR1, PRR16, PRR35, PRR5L, PRRG4, PRRX1, PRTFDC1, PRTN3, PSD2, PSG4, PTF1A, PTGER3, PTGER4, PTGES, PTGFR, PTGS2, PTH1R, PTH2R, PTHLH, PTN, PTPN5, PTPRD, PTPRG, PTPRK, PTPRO, PTPRU, PTPRZ1, PVALB, PXDC1, QRFPR, RAB11FIP3, RAB26, RAB31, RAB37, RAB3IL1, RAB40C, RAB6D, RABAC1, RABEP2, RAD51AP2, RAI2, RALYL, RAP1GAP, RAPGEF3, RARB, RASAL1, RASD2, RASGEF1A, RASGRF1, RASGRF2, RASGRP1, RASL10A, RASSF6, RBBP6, RBM24, RBMS3, RBP1, RCAN2, RDH12, RELN, REM1, RERG, RET, RFPL4A, RFTN1, RFX6, RGS4, RGS6, RGS7BP, RHBDL1, RHEBL1, RHOB, RHOV, RIC3, RIMS1, RINL, RMI2, RNF144A, RNF144B, RNF152, RNF180, RNF182, RNF207, RNF40, RNPS1, ROPN1, ROPN1B, ROR1, RORA, RPL3L, RPRM, RPS2, RRN3, RRP12, RSL1D1, RSPO1, RSPO2, RSPO3, RTN1, RTN4R, RTN4RL2, RUNX1, RUNX2, RUSF1, RUVBL2, RXRG, RYR2, RYR3, S100A16, S100Z, SACK1B, SAE1, SALL3, SAMD12, SAMD3, SAMD5, SATB1, SBK1, SBK2, SCAF1, SCFD2, SCG3, SCN4B, SCN9A, SCNN1B, SCNN1G, SCUBE1, SCUBE2, SDR16C5, SEC14L5, SEMA3D, SEMA3F, SEMA3G, SEMA5A, SEMA5B, SEMA6A, SEMA6B, SEMA6D, SEPHS2, SERINC2, SERPINE1, SERPINE2, SERPING1, SERTAD1, SETD1A, SETMAR, SEZ6L, SEZ6L2, SFN, SFRP4, SFRP5, SGCZ, SGF29, SGPP2, SH2B1, SH2D3A, SH2D3C, SH3RF3, SHANK1, SHANK2, SHD, SHF, SHISA3, SHISA6, SHISA7, SHISA9, SHISAL2B, SIDT1, SKIDA1, SKOR1, SLC12A3, SLC16A12, SLC17A7, SLC18A3, SLC1A2, SLC1A6, SLC22A3, SLC22A31, SLC24A4, SLC25A48, SLC27A2, SLC27A6, SLC2A12, SLC2A3, SLC30A3, SLC32A1, SLC35D3, SLC35F3, SLC38A4, SLC38A8, SLC4A3, SLC4A4, SLC5A11, SLC5A8, SLC60A1, SLC6A1, SLC6A17, SLC6A2, SLC6A20, SLC6A9, SLC7A10, SLC7A8, SLC8A1, SLC8A2, SLC8A3, SLC9A2, SLCO2A1, SLCO3A1, SLCO4C1, SLFNL1, SLIT1, SLIT3, SLITRK3, SLN, SLX1A, SLX1B, SLX4, SMG1, SMIM43, SMPD3, SNAI1, SNAI2, SNAI3, SNAP25, SNAP91, SNCA, SNCAIP, SNCB, SNN, SNTB1, SNTG2, SNX29, SNX31, SNX32, SOCS1, SORBS1, SORCS1, SORCS3, SORL1, SOWAHB, SOX11, SOX21, SOX4, SOX8, SP100, SP110, SP6, SPAG17, SPATA6L, SPINK2, SPINT1, SPINT2, SPNS1, SPNS2, SPOCK1, SPOCK3, SPRED1, SPRY4, SPSB1, SPSB3, SPTBN4, SPTBN5, SPTSSB, SRCAP, SRPX, SSTR5, ST6GAL2, ST6GALNAC5, ST8SIA1, ST8SIA2, ST8SIA6, STAC, STMN2, STUM, STX11, STX1B, STYK1, SULT1A1, SULT1A3, SULT1A4, SUSD4, SUSD5, SV2B, SV2C, SVEP1, SVIL, SYMPK, SYN2, SYN3, SYNDIG1, SYNE1, SYNGR3, SYNJ2, SYNPO2, SYNPR, SYT11, SYT17, SYT2, SYT3, SYT6, SYT7, SYT9, SYTL1, SYTL2, TAC1, TACC2, TACR1, TAF5, TAFA2, TAFA4, TAGLN2, TBC1D10B, TBC1D24, TBC1D30, TBC1D32, TBL3, TBX21, TBX3, TBX6, TBXT, TC2N, TCAF2, TCEA3, TCF21, TCP11X2, TEKT2, TELO2, TENM4, TENT5A, TENT5B, TENT5C, TFAP4, TFCP2L1, TGFA, TGFB2, THBD, THBS1, THOC6, THSD4, THSD7B, THUMPD1, TIGIT, TIMP3, TINCR, TJP1, TJP3, TLE2, TLL1, TM6SF1, TMC5, TMC7, TMEFF2, TMEM108, TMEM132E, TMEM151B, TMEM163, TMEM178A, TMEM179, TMEM186, TMEM200A, TMEM200C, TMEM229A, TMEM233, TMEM255A, TMEM255B, TMEM47, TMEM51, TMEM59L, TMEM92, TMOD2, TMPRSS2, TMSB15A, TMTC2, TNFAIP2, TNFRSF11B, TNFRSF12A, TNFRSF19, TNFSF12, TNFSF15, TNFSF9, TNIK, TNNT1, TNRC6A, TOX3, TP53I3, TPBGL, TPD52L1, TRABD2B, TRAF7, TRAPPC3L, TRIB1, TRIM36, TRIM43B, TRIM47, TRIM54, TRIM58, TRIM7, TRIM9, TRPA1, TRPC3, TRPC4, TRPC6, TSC2, TSHR, TSHZ1, TSHZ2, TSHZ3, TSLP, TSPAN11, TTC29, TTPA, TTYH1, TUBA4B, TUBB2B, TUBB3, TUFM, TUNAR, TXNDC11, UBALD1, UBASH3B, UBC, UBE2I, UBE2QL1, UBE3A, UBFD1, UBN1, UBR1, UGT2B4, UNC5A, UNC5C, UNC80, UPB1, UPK1B, UQCRC2, USH1C, USP31, USP50, USP7, UST, VASN, VASP, VAT1L, VAV1, VAV3, VCAN, VCL, VDR, VGLL2, VGLL3, VILL, VIM, VSIR, VSNL1, VSTM2A, VSTM2B, VSTM2L, VWA2, VWA3A, VWA3B, VWA5A, VWA5B2, VWC2, WDR24, WDR90, WIF1, WNT11, WNT2B, WNT3A, WNT4, WNT6, WNT7A, WNT7B, WNT9B, WSCD2, XKR4, XKRX, XPO6, XYLT1, YPEL4, ZBTB7C, ZC3H7A, ZDHHC15, ZEB2, ZFHX3, ZFP36, ZMAT1, ZMAT4, ZMIZ1, ZMYND15, ZNF114, ZNF175, ZNF205, ZNF239, ZNF267, ZNF285, ZNF350, ZNF365, ZNF385B, ZNF385D, ZNF48, ZNF500, ZNF521, ZNF525, ZNF587B, ZNF597, ZNF598, ZNF608, ZNF619, ZNF629, ZNF646, ZNF689, ZNF747, ZNF764, ZNF771, ZNF780B, ZNF783, ZNF808, ZNF841, ZNF843, ZNF860, ZSCAN18
Column: 41586_2022_4598_MOESM11_ESM.xlsx-Extended_Data_Fig_6l-EED_KO_upreg; 41586_2022_4598_MOESM11_ESM.xlsx-Extended_Data_Fig_6m-EED_KO_upreg

Paper: PMC8986528 (part 3 of 7)
